Paper: PMC3489027
Gene lists read by software from the paper's tables and supplementary files (Rummagene). Names were converted to human gene symbols, whatever the organism studied; row order is not kept.

Column: v1.xml-Table_1-Feature_Type
Genes (9): F11 F3 F8 ATP5PF F5 NAMPT F9 CFB F2
